Paper: PMC11634717
Gene lists read by software from the paper's tables and supplementary files (Rummagene). Names were converted to human gene symbols, whatever the organism studied; row order is not kept.

Column: ACEL-23-e14335.nxml-TABLE_2-Old_control; ACEL-23-e14335-s001.docx-2-Old_Control
Genes (6): C7 C6 C5 C2 C4A C3
